Paper: PMC3426366
Source: Rummagene, which extracts columns of genes from supplementary tables. Genes are given as human symbols even where the study used another organism, and not in the table's order.

Column: v1.xml-Table_I-Surface_marker; v1.xml-Table_III-Surface_marker; v1.xml-Table_IV-Surface_marker
Genes (7): CEACAM8 FUT4 CD14 SELL ITGB2 FCGR1A FCGR3B
